Paper: PMC11269108
Source: Rummagene, which extracts columns of genes from supplementary tables. Genes are given as human symbols even where the study used another organism, and not in the table's order.

Column: fendo-15-1394812.nxml-Table_2-Specific_Marker_Enriched_Transcript
Genes (42): ACR, ACVR2A, ADAMTS2, ALDH1A1, AMH, AR, BMPR2, CDKN2D, CSF1, CXCR4, CYP17A1, DAZL, DHH, DMC1, DMRT1, EFNB2, FGF9, FSHR, GAPDHS, GDNF, GFRA1, GJA1, HMGA1, HSD3B1, ID4, IGFBP5, INSL3, LHCGR, MAGEA4, NOTCH4, PDGFB, PGK2, PIWIL1, PRM1, RAD51, RSPO1, SLC25A4, SOX9, SRY, STRA8, SYCP3, WT1
